Paper: PMC4548900
Gene lists read by software from the paper's tables and supplementary files (Rummagene). Names were converted to human gene symbols, whatever the organism studied; row order is not kept.

Column: 12967_2015_Article_632.nxml--Unnamed_0
Caption: decrease in cohort 1 (Fig. 4b). Next, we tested the cytotoxicity of PBMCs against K-**5**  Serum cytokines concentration before and after NK cell therapyIL-1βIL-1RAIL-2IL-4IL-5IL-6IL-7IL-8IL-9IL-10IL-12p70IL-13IL-15IL-17IFN-γTNF-αbFGFPDGF-BBG-CSFGM-CSFIP-10MCP-1MIP-1αMIP-1βEotaxinRANTESVEGF
Genes (14): CXCL10 CCL2 IL2 CCL5 IL6 IL15 IL4 IL13 VEGFA IL9 IL10 IL5 IL17A IL7
